Paper: PMC4863824
Gene lists read by software from the paper's tables and supplementary files (Rummagene). Names were converted to human gene symbols, whatever the organism studied; row order is not kept.

Column: elife-15104-fig2-data1.xlsx-Sheet1-GeneSymbol
Caption: in MCs, including the membrane-bound, G protein-coupled estrogen receptor (Filardo et al., 2002) (GPER) (**Figure 2—source data 1**)  List of GPCR transcripts expressed in primary human melanocytes.DOI: http://dx.doi.org/10.7554/eLife.15104.007
Genes (68): ADGRA2, ADGRA3, ADGRB2, ADGRE2, ADGRG1, ADGRG6, ADGRL1, ADGRL2, ADGRL4, ADORA2B, ADRB2, CCR1, CCR10, CELSR1, CELSR2, CHRM3, CYSLTR2, EDNRB, F2R, FZD1, FZD2, FZD3, FZD4, FZD6, FZD7, FZD8, FZD9, GABBR1, GPER1, GPR107, GPR137, GPR143, GPR146, GPR150, GPR153, GPR157, GPR158, GPR161, GPR173, GPR176, GPR19, GPR3, GPR37, GPR39, GPR85, GPRC5A, GPRC5B, HRH2, HTR2B, HTR7, LGR4, LPAR2, LPAR3, LPAR6, LTB4R2, MC1R, MCHR1, MRGPRX4, OPN3, OPRD1, P2RY1, P2RY11, PTGER1, S1PR2, S1PR3, SMO, TBXA2R, TPRA1
